Paper: PMC3428296
Gene lists read by software from the paper's tables and supplementary files (Rummagene). Names were converted to human gene symbols, whatever the organism studied; row order is not kept.

Column: pone.0043907.s007.xls-Sheet1-Unnamed_6
Caption: identify independent signals within the MHC region can be found in Tables S3 and **S4**  Stepwise conditional analysis in EA samples for SNPs in the MHC region with P<5×10−8.(XLS)  Click here for additional data file
Genes (6): HLA-B HLA-C HLA-DQA1 HLA-DRB1 HLA-DRB5 TSBP1

Column: pone.0043907.s009.doc-0-Gene
Caption: of these suggestive effects fall within genes implicated in other lung or inflammatory diseases (**Table S6**)  Shared or Ethnic Specific Suggestive Association Regions supported by the heterogeneity test results and list of inflammatory or lung diseases associated with these regions.(DOC)  Click here for additional data file
Genes (11): ATP8A2 CASP10 DMBT1 FHIT FRMD3 NCR3 PRDM1 RARB SLC44A4 TGM3 TRAK1

Column: pone.0043907.s006.xls-Sheet1-Unnamed_8
Caption: analysis results to identify independent signals within the MHC region can be found in **Tables S3**  Stepwise conditional analysis in AA samples for SNPs in the MHC region with P<5×10−8.(XLS)  Click here for additional data file
Genes (6): HLA-DQA1 HLA-DQA2 HLA-DQB1 HLA-DRA HLA-DRB1 NOTCH4

Column: pone.0043907.s005.xls-Sheet1-Unnamed_3
Caption: II genes [11], [22] exceeding genome-wide significance in this dataset (Figure 2A, Figure 3A, **Table S2**)  Association results with P<5×10−8 in either dataset.(XLS)  Click here for additional data file
Genes (11): BTNL2 HLA-B HLA-C HLA-DQA1 HLA-DQA2 HLA-DQB1 HLA-DRA HLA-DRB1 HLA-DRB5 NOTCH4 TSBP1

Column: pone.0043907.s008.xls-Sheet1-Unnamed_3
Caption: AA and EA datasets. These included variants within TRAK1, SLC44A4, GLI3-C7orf25, ATP8A2, and TGM3 (**Tables S5**)  Association results with P<1×10−4 in either dataset.(XLS)  Click here for additional data file
Genes (369): ABCB1 ABCG2 ABHD16A ACOXL ADAM12 ADAM23 ADAMTS2 ADCY3 ADGRD1 ADGRL3 ADRB2 AGFG1 AGPAT1 AGPAT4 AKAP9 ALPK3 ALX4 AMTN ANGPTL5 ANK1 ANXA11 AP2A1 APBA1 ARFGEF2 ARHGEF10 ASCC1 ATF1 ATP6V1G2 ATP8A2 AUTS2 BAG6 BANP BCAR3 BNC2 BTNL2 C19orf12 C1QB C1orf146 C2 C6orf15 CA10 CACHD1 CACNA1C CACNA1E CAMSAP3 CASP10 CCDC125 CCDC148 CCDC6 CCDC83 CCNG2 CD81 CDH2 CDIN1 CENPU CFAP144 CFAP61 CHLSN CHN2 CHRM3 CHRNB2 CHST10 CIMIP4 CLTCL1 CMIP CNTN3 CNTN5 CNTNAP2 COG3 COL5A1 COPE CPB2 CPLX2 CPNE4 CRHR2 CSE1L CSF1 CSMD1 CTDSP2 CTNNA2 CYP27B1 DAB1 DARS1 DCDC2C DCSTAMP DDR1 DDX39B DENND1A DHX33 DHX57 DIDO1 DIP2B DIPK1A DIPK1C DIS3L DMBT1 DNAAF11 DNAH8 DOCK4 DOP1A DPP6 DPYSL3 EBNA1BP2 EEF1AKMT3 EFCAB5 EHMT2 EIF4A1 ELK3 ELMO1 ENOX1 EPS8L3 ERP27 ERVW-1 ESR1 EXOC6B FA2H FAM133B FAM13C FARP2 FAT3 FBH1 FGD5 FHIT FHOD3 FIG4 FLVCR1 FMNL2 FOXP1 FPR1 FRMD3 FRMD4A FRMD4B FXR2 GALNT9 GATAD1 GOLGA8A GPC5 GPC6 GPSM3 GRAMD2B GRB10 GRB2 GRID1 GRM3 GRM4 GRM7 GTF2H4 GTPBP4 HABP4 HIVEP3 HLA-B HLA-C HLA-DMB HLA-DQA1 HLA-DQA2 HLA-DQB1 HLA-DRA HLA-DRB1 HLA-DRB5 HLCS HNMT HOGA1 HRH1 HSPA12A HSPA1B HSPA4L IL23R IMMP2L INHBA INPP4A INSL5 ITGA9 ITPR1 JAZF1 KALRN KCNA3 KCNB1 KCNIP4 KCNMA1 KCNMB2 KIAA0825 KIAA1217 KIRREL3 LCN8 LCORL LGALS4 LHFPL6 LMCD1 LMOD3 LPXN LRP1B LY6G5B LY6G5C MAGI1 MAGI2 MAP2 MAP2K1 MAPK8 MAST4 MBNL1 MCC MCTP2 METTL1 MGAT4A MGMT MICA MICB MICU1 MKLN1 MPP4 MPP7 MSH5 MSI2 MTA3 MTHFD2L MUC22 MUC7 MUCL3 MX1 MYH14 MYO3B MYOF NALF1 NCALD NCK2 NCR3 NEGR1 NELFE NELL1 NID2 NLRC5 NMB NOTCH4 NPAS2 NPSR1 NRP2 OPCML OSBPL1A OSBPL6 PAX5 PCSK2 PDE1C PEX1 PHF2 PLAC9 PLCZ1 PLK3 PLPP3 PLXDC1 PLXDC2 POR PPDPFL PPIL3 PPP1R13B PPT2 PRIMPOL PRKAB2 PRKN PRPH2 PRRC2A PRSS1 PSORS1C1 PSTK PTER PTGFRN PTPRD PTPRT PTPRU RAB3GAP2 RAB5A RAI14 RARB RASAL2 RBM17 RBM47 RBM48 RGS7 RHBDL3 RIMS2 RNF213 RNF5 RNGTT RPAP2 RSU1 RUNX1T1 RYR3 SAMD4A SAMSN1 SASH1 SATB2 SDK1 SEC11A SENP3 SEZ6L SFTA2 SH3GLB1 SHANK2 SHB SHROOM3 SKIC2 SLC17A8 SLC1A2 SLC22A23 SLC25A16 SLC25A44 SLC2A2 SLC36A1 SLC38A6 SLC44A4 SMIM7 SMYD2 SMYD3 SNX7 SPINK1 SREBF2 SSH2 ST6GALNAC3 STAP1 STAT3 STAU1 STK39 STUM SYNPR SYTL2 TAP2 TAS1R1 TBC1D23 TCF19 TET3 TGM3 TIGAR TIPIN TMEM215 TMEM230 TMEM263 TMEM273 TMEM38A TMEM71 TMTC2 TNXB TOMM40 TOX TP53INP1 TP63 TRAK1 TRMT10B TSBP1 TSFM TSLIG3A TSPAN11 TSPAN9 UBE2D4 UNC5C USP1 VARS2 WDR37 WDR73 WHR1 WNT5B WWOX XAF1 XYLT1 ZBTB10 ZBTB20 ZFAND2A ZNF521 ZNF536 ZNF592 ZSCAN2
